Paper: PMC8214145
Gene lists read by software from the paper's tables and supplementary files (Rummagene). Names were converted to human gene symbols, whatever the organism studied; row order is not kept.

Column: main.nxml--Protein
Caption: of repeats in GAA1, number of repeats in GAA2, and RNA expression by RNA-Seq (**Table 2**)  Expression of significantly changed proteins (CTRL versus FRDA) versus molecular and clinical features of FRDAALDH1A3Integrin b3KIT-cp-p44/42MAPK (ERK1/2) (T202/Y204)PHGDHAOX1FOXO1p-BAD (S112)BCL2Erap-AKT (T308)BADp27/KIP1p-SRC (Y527)p-STAT3 (S727)IDH2STAT1p-p70S6K (T389)ATMSIN3bMED12AKTEZH2Integrin a4RRM2p-Rb (S807/811)CHAF1ADKK1WNT5a/bFXN
Genes (17): AOX1, STAT1, MED12, RRM2, CHAF1A, FXN, ALDH1A3, EZH2, BAD, ATM, DKK1, ESR1, PHGDH, BCL2, IDH2, FOXO1, AKT1

Column: mmc2.xlsx-RPPA_expression_values-Gene_ID
Caption: Supplemental File S1
Genes (149): BAD, HIF1A, STAT6, NCOA2, TP53, ERBB2, AR, PRKAB1, YWHAZ, PDGFRA, BRAF, MAP2K6, FOS, PGR, PHGDH, ASH2L, GATA3, CHEK2, NCOA1, HDAC1, PPP1R10, PIAS1, KDR, BCL2L1, SRC, PKM, BAX, SOCS1, HDAC3, RET, HK2, CDH1, CDH2, KIT, EZH2, ZEB1, PIK3CA, SHC1, SERPINA1, ITGA5, CYP26B1, CASP7, LCN1, TJP1, PTK2, PDGFRB, ERBB3, MAPK8, EGFR, EPAS1, MAP1LC3A, ALK, TSC2, TWIST1, LDHA, ESR1, GLS, HDAC4, BCL2, STAT2, MET, FGFR1, BRCA2, SOCS3, JAK1, ITGB3, BAK1, AXL, MED1, FBXO11, CCNC, FOXK2, CAV1, SCD, PDK1, PTEN, VIM, STAT1, SOX9, CLDN1, ITGB1, PTGS2, ATR, MAP1LC3B, STAT5A, RPS6KB1, HDAC6, YAP1, PRKAA1, RB1, CYP19A1, MED23, NFKBIA, FXN, JUN, S100A7, CTNNB1, ATG7, SNAI2, CASP3, ATG12, SIN3B, EP300, LAMC2, MKI67, KLF4, ATM, S100A4, SMAD2, ALDH1A3, DKK1, LRP6, ALDH1A1, AOX1, MYC, GLDC, ALDH2, ITGA4, SRD5A1, ILK, STAT3, CD24, ANXA1, MMP9, BRCA1, CHEK1, CDKN1B, MTOR, NCOA3, ITGAV, CHAF1A, STAT4, IGF1R, CDKN1A, ATG3, SOX2, ITGB4, RRM2, FAS, MED12, NOTCH1, IDH2, CTBP2, BECN1, CREBBP, PHF8, TNFSF11, FOXO1, MAP2K1
